Paper: PMC9640541
Gene lists read by software from the paper's tables and supplementary files (Rummagene). Names were converted to human gene symbols, whatever the organism studied; row order is not kept.

Column: 41421_2022_479_MOESM6_ESM.xlsx-Sheet1-Unnamed_2
Caption: three proteomic clusters with distinct molecular features (Materials and Methods; Fig. 3a; Supplementary Table **S5**)  Supplementary Table S5
Genes (891): A2M AASS ABAT ABCA3 ABCB7 ABCC8 ACAA2 ACADM ACADS ACE ACLY ACO1 ACO2 ACOT7 ACSL1 ACSL3 ACSL4 ACSL6 ACTB ACTC1 ACTG1 ACTN1 ADAM17 ADH1B ADI1 ADSS1 AGL AGPAT4 AGRN AHCY AIFM1 AKR1B1 AKR1B10 AKR1C1 AKR1C2 AKT1 AKT2 AKT3 ALCAM ALDH1A1 ALDH1A3 ALDH1B1 ALDH2 ALDH3A2 ALDH4A1 ALDH5A1 ALDH7A1 ALDH9A1 ALG3 ALG9 AMPH AMT AMY1B ANGPTL4 ANK2 ANPEP AOC1 AOC3 APIP APOA1 APOA2 APOA5 APOB APOC3 ARG2 ARHGAP5 ARPC1B ARPC2 ARPC4 ARPC5L ARRB1 ARRB2 ASNS ASPN ASS1 ATIC ATP2A2 B2M B4GALT1 BAD BCAT1 BCAT2 BCL2 BCL2L1 BDH2 BMP5 BMP8A BMS1 BRAF BST1 C1QA C1QB C1QC C1R C1S C2 C3 C4A C4B C4BPA C4BPB C5 C6 C7 C8A C8B C8G C9 CACNA1D CACNA2D1 CACNA2D2 CAD CADM1 CALM1 CALML3 CALR CAMK2B CAMKK1 CANX CAPN2 CASP3 CAT CAV1 CAV2 CCDC6 CCL18 CCND1 CD14 CD276 CD36 CD38 CD40 CD44 CD46 CD47 CD55 CD58 CD59 CD74 CD81 CD82 CD9 CD99 CDC23 CDC42 CDH1 CDH2 CDIPT CDK4 CDKN1B CDKN2A CDS2 CES1 CFB CFD CFH CFHR1 CFHR2 CFI CFL1 CFP CHDH CHRD CHUK CKB CKM CKMT1A CKMT2 CLDN7 CMAS CNOT1 CNOT4 CNTN1 COL12A1 COL14A1 COL16A1 COL1A1 COL1A2 COL2A1 COL3A1 COL4A1 COL4A2 COL5A1 COL5A2 COL5A3 COL6A1 COL6A2 COL6A3 COMP CP CPB2 CPE CPT2 CRAT CREB1 CRK CRKL CS CTF1 CTNND1 CTSB CTSG CTSL CTSS CTTN CUL1 CXADR CXCL12 CXCL16 CYBA CYP27A1 DAD1 DAG1 DARS1 DBI DCN DCXR DDC DDOST DDX21 DDX3X DDX6 DES DGKZ DHCR7 DHRS4 DIS3 DLD DMD DNM1 DNM3 DNMT1 DOCK1 DOCK2 DPM1 DPYD DPYSL4 DSG2 DVL2 DVL3 EBP ECH1 EFEMP1 EFEMP2 EGFR EIF2B5 EIF3A EIF3B EIF3D EIF4E EIF4E2 EIF5B ELANE EMD ENO1 ENO3 ENOPH1 ENPP1 ENPP3 EPHX1 EPHX2 EPRS1 ESAM EXOSC1 EXOSC9 EZR F10 F11 F11R F12 F13A1 F2 F5 F7 F9 FABP3 FABP4 FABP5 FABP6 FARSB FASN FAU FBLN1 FBLN2 FBLN5 FBN1 FBP1 FBP2 FCN3 FCSK FGA FGB FGF1 FGF2 FGG FLNA FLNB FLNC FLOT1 FLOT2 FLT1 FMO5 FN1 FOXO3 FURIN G6PD GAA GALK1 GALM GAPDH GARS1 GART GAS6 GBE1 GCLC GFUS GGT1 GGT5 GGT7 GJA1 GLA GLG1 GMDS GNA12 GNAI1 GNAI2 GNAO1 GNAZ GNB1 GNB2 GNB4 GNB5 GNE GNG11 GNG12 GNG2 GNG4 GNPDA1 GPAA1 GPD1 GPD2 GPLD1 GPX2 GPX3 GRB2 GSK3B GSN GSR GSS GSTK1 GSTM1 GSTM2 GSTM3 GSTM4 GSTM5 GSTP1 GSTT1 GSTT2 GSTZ1 GUCY1A1 GUCY1A2 GUCY1B1 GUSB GYS1 H2AC4 H2AZ1 H2BC17 H3C1 H4C1 H6PD HAAO HCLS1 HDAC1 HEXB HGF HK1 HLA-A HLA-B HLA-C HLA-DPA1 HLA-DPB1 HLA-DQA1 HLA-DQA2 HLA-DQB1 HLA-DRA HLA-DRB1 HLA-DRB3 HLA-DRB4 HLA-DRB5 HLA-G HNMT HRAS HSD17B10 HSD17B12 HSD17B8 HSP90AA1 HSP90AB1 HSP90B1 HSPA1A HSPA2 HSPA4 HSPA5 HSPA8 HSPA9 HSPG2 HYI IARS1 IARS2 ICAM1 ICAM2 ICOSLG IDH2 IDH3A IDH3G IFI30 IFIH1 IGFBP3 IKBKB IKBKG IL18 IL1RAP IL4I1 IMPA1 INHBB INHBC INHBE INPP4A INPP4B INSR IRAK4 ISG15 ITGA1 ITGA2 ITGA3 ITGA4 ITGA5 ITGA6 ITGA7 ITGAM ITGAV ITGB1 ITGB2 ITGB3 ITGB4 ITGB5 ITGB6 ITIH2 ITPK1 ITPR1 ITPR2 ITPR3 JAG1 JAK1 KLKB1 KNG1 KRAS KRT18 KYNU L1CAM LAMA2 LAMA3 LAMA4 LAMA5 LAMB1 LAMB2 LAMC1 LAMC2 LAMC3 LAP3 LARS1 LDHA LDHB LFNG LGMN LIPA LIPG LMNA LPCAT2 LPCAT3 LPL LSM2 LSM3 LSM5 LSM6 LSM8 LTBP1 LTBP2 LYPLA1 LYPLA2 MACROH2A1 MACROH2A2 MAN1A1 MAN2A1 MAN2A2 MAOA MAOB MAP2K1 MAP2K2 MAP2K3 MAP2K4 MAP2K5 MAP2K7 MAP3K2 MAP3K7 MAPK1 MAPK10 MAPK11 MAPK13 MAPK14 MAPK3 MAPK8 MAPK9 MARS1 MARS2 MASP2 MAX MBOAT7 MDH1 ME1 MFAP4 MFGE8 MGAT2 MGAT4A MGAT5 MGLL MGST3 MMP14 MMP2 MMP9 MOGS MPZL1 MSN MTHFD1 MTMR1 MTMR2 MTOR MYD88 MYH10 MYH11 MYH14 MYH9 MYL12B MYL3 MYL9 MYLK NCAM1 NCAM2 NCF2 NCSTN NECTIN1 NECTIN2 NECTIN3 NEGR1 NEO1 NFASC NFATC2 NFKB1 NFYB NGFR NLRX1 NNMT NNT NOP2 NOTCH3 NRAS NRCAM NRXN3 NT5C3A NT5E NUCLEOLIN OAT OCLN OGDH OPLAH OXA1L OXCT1 P3H1 P4HA1 P4HA2 PAK1 PAK2 PAK3 PAPOLA PAPSS1 PAPSS2 PARD3 PARVG PATL1 PAX8 PC PCK1 PCK2 PCOLCE PDGFB PDGFC PDGFRB PDIA3 PDPK1 PECAM1 PECR PEX11B PEX14 PEX19 PF4 PFKL PFKM PFKP PGAM2 PGAP1 PGLS PGM2L1 PHGDH PHKA1 PHKB PIGN PIGT PIK3R1 PIK3R2 PKLR PKM PLA2G15 PLA2G2A PLA2G4A PLAT PLAUR PLCB1 PLCD4 PLCG1 PLCG2 PLEKHO2 PLG PLOD1 PLOD2 PLOD3 PLTP PML PMM2 PMVK PNP POLR1D PPAT PPBP PPP1CA PPP1R12A PPP2CA PPP2CB PPP2R1A PPP2R1B PPP3CA PPP3CB PPP3CC PPP3R1 PRDX1 PRDX5 PRKAA1 PRKACA PRKACB PRKAR1B PRKCA PRNP PROS1 PSAT1 PSEN1 PSMA3 PSMB10 PSMB2 PSMB3 PSMB5 PSMB8 PSMD14 PSMD6 PSMD7 PSME1 PSPH PTEN PTK2 PTK2B PTPRC PTPRF PTPRM PTPRN PTPRN2 PVR PXDN PXN PYCR1 PYCR2 PYCR3 PYGB PYGL PYGM RAC1 RAC2 RAC3 RAP1A RAP1B RBX1 RCHY1 RDH11 RELA RELN RET RETSAT RFT1 RFXANK RFXAP RHEB RHOA RIPK2 RNASE3 RO60 ROCK1 RPE RPL10 RPL13 RPL13A RPL14 RPL15 RPL17 RPL18 RPL18A RPL19 RPL21 RPL24 RPL26 RPL27A RPL28 RPL29 RPL3 RPL30 RPL31 RPL32 RPL35 RPL35A RPL37A RPL4 RPL5 RPL6 RPL7 RPL7A RPL8 RPL9 RPLP2 RPN1 RPN2 RPS11 RPS13 RPS16 RPS2 RPS20 RPS23 RPS24 RPS3 RPS4Y1 RPS6 RPS6KA1 RPS6KA3 RPS6KB1 RPS7 RPS8 RPS9 RPTOR RYR2 SARDH SAT2 SCIN SCP2 SDC1 SDC4 SDHA SDHC SEC61A1 SEC61G SEC63 SELL SEPSECS SERPINA1 SERPINA5 SERPINC1 SERPIND1 SERPINE1 SERPINF2 SERPING1 SETMAR SFN SGCB SGCD SHMT1 SKIC8 SKP1 SLC2A1 SMAD3 SMAD4 SMG9 SNRPB SNRPD1 SNRPD3 SNW1 SOD1 SORBS1 SORD SOS1 SPCS1 SPCS2 SPP1 SRC SRM SRR SSB ST6GAL1 STAT1 STAT3 STAT5A STEAP3 STING1 STK4 STT3A STT3B SUGT1 SULT2B1 SV2A SV2B SYK TAB1 TAB2 TAP1 TAP2 TAPBP TARS3 TECR TFRC TG TGFB1 TGFB2 THBS1 THBS2 THBS3 THBS4 THY1 TKT TLL2 TLN2 TLR2 TMLHE TNC TNFRSF11B TNFSF13 TNR TNXB TP53I3 TPM1 TPM2 TPM3 TPM4 TPO TPR TRADD TRAF2 TRAF6 TRIM25 TRIP10 TRIP6 TSC1 TSC2 TSR1 TUBA1C TUBA4A TUBB TUBB2B TUBB4B TYMP TYROBP UGDH UGP2 UXS1 VARS1 VAV2 VCAN VCL VEGFA VTN VWF WAS WDR18 WNT11 WNT4 XIAP XRN1 YWHAQ YWHAZ ZYX

Column: 41421_2022_479_MOESM5_ESM.xlsx-2_Proteome_of_related_genes-Gene_Name
Caption: protein for methylation and phosphoproteomic analyses, respectively (Fig. 1a; Supplementary Fig. S2 and Table **S4**)  Supplementary Table S4
Genes (25): AHR ANKLE2 ANXA1 ASAP2 BID CDC42EP1 CTSC ETHE1 FN1 GBP2 ITGA3 LLGL1 PDLIM4 PLEKHA6 PPL PRICKLE1 PROS1 PTPRE QSOX1 SDC4 SEL1L3 SFTPB STK17B SYT12 TMEM43

Column: 41421_2022_479_MOESM11_ESM.xlsx-Sheet1-Unnamed_2
Caption: its diagnostic biomarkers and treatment targets. As illustrated in Fig. 6a and Supplementary Table **S10**  Supplementary Table S10
Genes (263): A2M ACAN ADAM10 ADAM15 ADAM17 ADAM9 ADAMDEC1 ADAMTS4 ADAMTSL3 ADAMTSL4 ADIPOQ AGRN AGT AMBP ANGPT1 ANXA1 ANXA11 ANXA2 ANXA3 ANXA4 ANXA5 ANXA6 ANXA7 ANXA9 BGN BMP5 C1QA C1QB C1QC C1QL3 CCL18 CD109 CFC1B CLEC3B COL10A1 COL14A1 COL15A1 COL16A1 COL18A1 COL1A1 COL1A2 COL2A1 COL3A1 COL4A1 COL4A2 COL5A1 COL5A2 COL5A3 COL6A1 COL6A2 COL6A3 COL8A1 COMP CPN2 CRELD2 CRLF1 CSPG4 CST1 CST3 CST4 CSTA CSTB CTF1 CTSA CTSB CTSC CTSD CTSG CTSH CTSO CTSS CXCL12 DCN DPT EBI3 ECM1 ECM2 EDIL3 EFEMP1 EFEMP2 ELANE ELN F10 F12 F13A1 F2 F7 F9 FBLN1 FBLN2 FBLN7 FBN1 FCN3 FGA FGB FGF1 FGF2 FGG FGL2 FLG2 FMOD FN1 FNDC1 FREM2 FSTL1 GAS6 GDF11 GPC1 GPC4 HABP2 HAPLN1 HCFC1 HGF HGFAC HPX HRG HSPG2 HTRA3 IGF2 IGFALS IGFBP2 IGFBP3 IGFBP4 IGFBP5 IGFBP6 IGFBP7 IL16 IL18 INHBB INHBC INHBE ITIH1 ITIH2 ITIH3 ITIH4 KNG1 LAMA2 LAMA3 LAMA4 LAMA5 LAMB1 LAMB2 LAMC1 LAMC2 LGALS1 LGALS3 LGALS9 LMAN1 LPA LRG1 LTBP1 LTBP2 LUM MASP2 MATN2 MDK MFAP1 MFAP2 MFAP4 MFAP5 MFGE8 MGP MMP11 MMP12 MMP14 MMP16 MMP2 MMP9 MST1 NID1 NID2 NPNT OGN P4HA1 P4HA2 PCOLCE PDGFB PF4 PLAT PLG PLOD1 PLOD2 PLOD3 PLXDC2 PLXNA2 PLXNB1 PLXNB2 PLXNC1 POSTN PPBP PRELP PRSS12 PTN RELN S100A1 S100A10 S100A11 S100A4 S100A6 S100A7 S100A8 S100A9 S100B SDC1 SDC4 SEMA3E SERPINA1 SERPINA3 SERPINA4 SERPINA5 SERPINA6 SERPINA7 SERPINB1 SERPINB6 SERPINB8 SERPINB9 SERPINC1 SERPIND1 SERPINE1 SERPINE2 SERPINF1 SERPINF2 SERPING1 SERPINH1 SFRP4 SFTPB SFTPD SLIT1 SLIT2 SLIT3 SLPI SPARC SPARCL1 SPOCK1 SPP1 SRGN SRPX SRPX2 TGFB1 TGFB2 TGFBI TGM2 TGM3 THBS1 THBS2 THBS3 THBS4 THSD4 TIMP1 TIMP2 TIMP3 TNC TNFSF13 TNXB TPO VCAN VEGFA VTN VWA1 VWA5A VWF WNT11 WNT4

Column: 41421_2022_479_MOESM4_ESM.xlsx-Somatic_mutations-Gene
Caption: and Q61 being the most common hotspots of the two genes, respectively (Supplementary Table **S3**)  Supplementary Table S3
Genes (5): BRAF HRAS KRAS NF1 RET

Column: 41421_2022_479_MOESM7_ESM.xlsx-Sheet_1-Unnamed_5
Caption: genome with significantly fewer copy number changes than other clusters (Fig. 3f; Supplementary Table **S6**)  Supplementary Table S6
Genes (55): ACAT2 AMFR ATP13A3 B4GALT1 BCL2L13 BIN1 CARD8 CC2D1A CCDC186 CDV3 CLU COXFA4 DCLK1 DHX36 DPY30 EOGT GNL1 HNRNPA3 HNRNPAB INPP5D INTS4 ISCA1 KIF21A MACO1 MCM5 METTL1 METTL14 MRPL21 MRTFB NMNAT1 NOLC1 NTM NUP98 PFKL PPP1R11 PTGR1 RAD21 RHOC RIN1 RNASEH2B RPRD1A SLC25A24 SLC41A1 SSB ST6GALNAC4 SYT11 TGM3 TM9SF2 TMEM41B TOMM22 TRAPPC1 TTC19 TTC9C VPS13A VWF
